Paper: PMC9413092
Gene lists read by software from the paper's tables and supplementary files (Rummagene). Names were converted to human gene symbols, whatever the organism studied; row order is not kept.

Column: pharmaceutics-14-01707.nxml--Antibody_Target
Caption: in conjugating TOP1 inhibitors to monoclonal antibodies mirror the direction of modern target-based therapies (**Table 2**)  Camptothecin-derived TOP1-ADCs, either in clinical trials or FDA-approved, with their representative clinical trial identifiers. Abbreviations: TROP-2 (trophoblast cell surface antigen 2), CEACAM5 (carcinoembryonic antigen-related cell adhesion molecule 5), HLA-DR (human leukocyte antigen-DR), HER2 (human epidermal growth factor receptor 2), HER3 (human epidermal growth factor receptor 3), SN38 (7-ethyl-10-hydroxycamptothecin, irinotecan analog derived from camptothecin), Dxd (deruxtecan), NSCLC (non-small cell lung cancer), SCLC (small cell lung cancer)TROP2CEACAM5HER2HER3B7-H3
Genes (5): CD276 ERBB2 ERBB3 CEACAM5 TACSTD2
